Source: Rummagene, which extracts columns of genes from supplementary tables. Genes are given as human symbols even where the study used another organism, and not in the table's order.

Genes (82): AGK, AKAP8L, ANLN, ANXA2, APOB, ARHGAP45, ARPP19, ATP5F1A, ATP6V1E1, BAZ1A, BRD2, BRD3, BRF1, C19orf47, CBLL1, CCL5, CCNT1, CDK1, CDK13, CEP95, CHD9, COL27A1, CSRP1, CTU2, CXXC1, DCXR, DDIT3, DIDO1, DOCK4, EHD3, EIF5A, EPG5, ERCC5, FASN, GAPDH, GDI2, GPATCH8, H2AJ, H2AZ1, HCFC1, HELLS, HMG20B, INTS8, KIF18B, MED6, MED8, MEF2D, MTHFD2, MYH9, NCOA2, NELFE, NEXMIF, NFAT5, NUCLEOLIN, OXGR1, PCNP, PDZK1, PKM, PPP1R10, PRPF38B, RACGAP1, RADX, RAVER1, RBM17, RPL8, RPS20, RTF1, SLC25A4, SLC25A5, SMARCC1, SULT1A1, SYNJ2, TCF20, TPR, TRIM33, TRIR, TSR2, VPS16, WDHD1, ZC3H14, ZMAT2, ZNF292
Column: v1.xml-Table_1-Protein_Name

Genes (49): ATP6V1E1, C19orf47, CCDC27, CEP95, COL27A1, DAP, DDX42, DMAP1, DOCK7, DPY30, EHD3, EWSR1, FAU, GALNT5, H1-4, H2AJ, H2AZ1, H2BC21, HDGF, HMGA1, HSD17B4, HSPH1, ID1, KIF18B, LASP1, MLLT10, MTA2, NEXMIF, NPM1, NUCKS1, NUCLEOLIN, PDLIM2, PDZK1, PPP2R2A, PSME3IP1, RAI1, RPL14, RPL6, RPL8, RRP15, SET, SYNJ2, THUMPD1, TIA1, TPR, TUSC3, TWIST1, UBTF, VDAC3
Column: v1.xml-Table_2-protein

Paper: PMC7328124
